Paper: PMC9580817
Gene lists read by software from the paper's tables and supplementary files (Rummagene). Names were converted to human gene symbols, whatever the organism studied; row order is not kept.

Column: Table_1.xlsx-Sheet1-Unnamed_2
Caption: which was region-wide associated after conditioning on the index SNP in the GREB1 locus (**Supplementary Table 1**)  Single SNP association for the 14 SNPs with endometriosis (N80.1-80.9) in Danish clinical and DTR cohorts, within the UK Biobank, and from the Sapkota et al. (9) GWAS  Click here for additional data file
Genes (9): GREB1 VEZT FSHB FN1 CCDC170 KDR IL1A SYNE1 WNT4
